Source: Rummagene, which extracts columns of genes from supplementary tables. Genes are given as human symbols even where the study used another organism, and not in the table's order.

Genes (203): OSBPL10, SUPT16H, FANCD2, ATF2, JUND, BLM, HMGB2, PCF11, H2BC17, ZNF367, GK, EXOSC8, MND1, SLC25A36, RFC5, CDKN2C, NFIC, CLSPN, PBX3, NSD2, PAQR4, CDC6, GPD2, RFC4, OARD1, SP1, H2AC11, UHRF1, MCM5, POLE2, PRIM1, NUF2, SKP2, FANCL, RRM2, MCM6, EZH2, GINS3, DLG1, SF1, GABPB2, INSR, CREBZF, UBE2D3, MAD2L1, E2F2, UCK2, TFDP1, H2AC17, MCM7, MTHFD1, MSH6, RIBC2, MSH2, NCOA5, EBAG9, ARL6IP6, GINS2, UBTF, CTCF, CDK1, ANP32E, PSMC3IP, DCLRE1A, BTG1, PLK4, ATF7IP, DGCR8, FOSL2, RPS6KA5, CCNE2, MCM8, GMPS, SMC4, GPRC5B, KLF5, KANK2, WDR62, ZGRF1, HAT1, E2F7, KPNB1, FBXO4, USP1, H2AC15, GMNN, PPP1CB, RNPS1, POLD3, MTF2, ATAD2, H2BC9, H2AC12, KLF11, MCM4, IVNS1ABP, MAP3K5, HSPD1, JADE2, MYC, TCF19, AHCTF1, WDR76, TICRR, CEP295, TREX1, BORA, ZRANB3, RNF4, PHF19, LIN9, MAT2A, RBL1, CDK5RAP2, CASP8AP2, HNRNPDL, KNTC1, TIMELESS, H3C7, BRCA1, DCLRE1C, RNASEH2A, E2F8, FAF1, FBXO5, TIPIN, CDC7, ASF1B, CHAF1A, MEIS2, BUB1B, CDK2, H1-10, CHEK1, NSD3, E2F1, RSBN1, RFC2, TTLL7, RRM1, CDCA7, MCM3, AMD1, MBOAT1, LARP7, XRCC2, H2AZ2, TOPBP1, BRIP1, TMPO, FANCG, MYB, SSBP2, NUP62, OBI1, UNG, CDKN2D, SLBP, RAD54L, POLE, DONSON, MCM10, SIVA1, CASP2, RMI1, TMEM243, NUCKS1, MCM2, GLI3, POLA2, RAD51, NCAPD3, CHAF1B, RPA2, DTL, RAD51AP1, LMNB1, WDHD1, STIL, USP37, ORC1, CDC25A, HELLS, NAV2, STAG1, SSH2, HNRNPA3, RFC1, ZMYND19, H4C1, NCAPG, NASP, INTS7, PRR11, ASXL1, PPRC1, WEE1, IGF1R, KIF15, PNN, CBX3, PCLAF, UBR7
Column: mmc5.xlsx-Sheet1-E2F_target_and_cell_cycle_genes
Caption: the regulation of these transcriptional factors and redox metabolism were obtained from the literature (**Data S1**)  Data S1. List of genes under the regulation of E2F, p53 and redox metabolism genes used for expression data analysis, related to STAR Methods

Genes (340): EDN2, PRKX, AEN, IER5, EPN3, AMOTL1, MDM2, CDH8, STK17A, CLCA2, TRIM22, APOBEC3C, PRODH, NYNRIN, TMEM8B, ENC1, PGAP1, FDXR, TRIM38, TSGA10, PGPEP1, CCDC51, BTG3, SERPINB5, MLF2, ISCU, CCNG1, NINJ1, LIMK2, SLC9A1, RRM2B, BCL6, UNC5B, NTPCR, ARVCF, PPP4R3A, EFNB1, PCNA, APOBEC3H, PLTP, AMZ2, BORCS7, SCIN, SCN2A, TCAIM, BCL2L1, SLC25A45, TNFRSF10C, ADGRG1, HSPA4L, NECTIN4, GADD45A, ENPP2, S100A2, HHAT, NLRP1, ASTN2, SESN2, CEL, ARC, SLC4A11, AK3, GCC2, COL7A1, RRAD, FBXO22, PARD6G, CDIP1, DUSP7, SOCS4, ANKRA2, NADSYN1, RGS16, HES1, UQCC1, PHLDA3, DOCK8, DUSP11, MCC, IL1B, GNAI1, CPEB2, PERP, DUSP14, RETSAT, YPEL3, VDR, CES2, PANK2, CPSF4, DDR1, CPEB4, PPM1J, TP73, ZNF337, BBS2, CGB7, BTG1, AIFM2, RBM38, FCHSD2, TNFAIP8, LRATD2, ITGA3, ETV7, MR1, PMAIP1, GBE1, MYOF, DHRS3, MRPL49, LCE1E, GLS2, METTL8, RND3, TRIML2, SERPINE1, IKBIP, TRIM32, CROT, PLCL2, MYBPHL, FAS, PHPT1, ANXA4, DNAJB2, INSYN2A, MON2, MYO6, STAT3, DYRK3, RAP2B, BHLHE40, CHST14, CPE, BLCAP, RALGDS, FCHO2, DAPK1, TP53INP1, SESN1, RNF19B, PLCXD2, DDIT4, ZNF195, ABHD4, PTP4A1, BBC3, ABTB2, DNAI3, KRT15, TAB3, GPC1, TP53I3, LMNA, SMAD3, NEFL, TNFRSF10A, TMEM63B, TSPAN11, TEX9, TRIP6, BMP7, PRDM1, EML2, NUPR1, ASCC3, ACTA2, CLDN1, RHOC, NDUFAF8, APAF1, MIMS2, PRKAB1, LAPTM5, PML, COBLL1, TGFA, NHLH2, XPC, SEMA3B, LRPAP1, CSNK1G1, FBXW7, ZNF219, PCBP4, SYTL1, MAST4, SERTAD1, VWCE, CASP6, ZNF79, ATF3, BLOC1S2, DCP1B, HSD17B3, IGFBP7, BTG2, PPFIBP1, ZNF561, AKAP9, TNFRSF10B, ORAI3, PLXNB2, LACC1, KCNN4, ACYP2, SULF2, PPP1R3C, CYRIA, P3H2, ACER2, NFKBIA, DDB2, POLH, MKNK2, RNASE7, DRAM1, CAPN2, ALDH1A3, PAQR7, CAV1, COQ8A, POU3F1, EBI3, PLK2, CYP4F3, CAVIN2, SLC44A5, RPS27L, HES2, STEAP3, CDKN1A, PPM1D, TM7SF3, KITLG, PCLO, CCDC90B, SCRIB, CATSPERG, BTBD10, DUSP5, FBXO32, TRAK1, EI24, PSTPIP2, EDA2R, EPHA2, STX6, RGS20, CSF1, RABGGTA, KRT8, GPR87, ISYNA1, HRAS, PRKAB2, TIGAR, SDC4, SPATA18, TRAF4, EPS8L2, ARHGEF3, PLXNB1, INPP1, DGKA, CD82, RGMA, GPX1, ZNF385A, SNX2, TMEM68, PLLP, CERS5, TEP1, FHL2, MICALL1, ALOX5, MFAP3L, TLR3, RAD51C, GASK1B, RGL1, ABCA12, NOTCH1, ZNF488, PLEKHF1, VCAN, SLC12A4, LPXN, SFN, TRIAP1, TP53, SCN4B, CMBL, JAG1, FOSL1, TNFRSF10D, REV3L, PGF, FLRT2, ZMAT3, PIDD1, CCNK, PTPRE, PLK3, MYLK, RNF144B, CLP1, SUSD6, GDF15, INKA2, ICOSLG, SLC30A1, TP53I11, PTPRU, PDE4C, TSLIG3C, IGDCC4, SCN3B, BAX, CYFIP2, GRHL3, LIF, PANK1, KSR1, RPS19, TRIM5, TET2, TSKU, E2F7, FAM13C, PTAFR, LRP1, SAC3D1, PADI4, FUCA1, NKAIN4, CFLAR, KLHDC7A
Column: mmc5.xlsx-Sheet1-p53_activated_genes

Genes (171): GPX4, GSR, PGM2, MTHFD2L, NQO1, ALDH3B1, PGLS, FPGS, NME8, HIF1A, GART, GGH, SHMT1, GPX3, ACSS2, PKLR, GGCT, GGT7, GSTM5, PCYOX1, TALDO1, NOX1, GSTO2, DHFR2, ALDH9A1, TXNDC16, GSTA4, SQSTM1, RRM1, GSTK1, IDH3G, ALDH5A1, GLRX5, OPLAH, PKM, GPX8, TXNDC15, PFKP, NOX5, NOX4, SOD3, ALDH16A1, TXNL4B, H6PD, DUOX2, ALDH18A1, GLRX, TXNDC5, NNT, GLRX2, ALDH1B1, SOD1, GSS, FOXO6, PRDX4, FOXO3, GSTM1, ME3, PGM1, GLUD2, MTHFD2, GLDC, FBP1, TXNDC11, NME9, MTR, FASN, ALDH3A1, GGT1, ALDH1A3, PRPS1, GSTM2, ALDH8A1, GLS, MDH2, GSTA5, PFKM, PRDX5, TXN2, TP53, TXNRD2, ALDH2, GPX7, IDH3B, GPX1, GSTA2, ALDH1A1, ALDOA, TXNL4A, AMT, SESN3, FOXO1, TKTL2, GPI, ACSS1, ALDH1L2, GPX6, LOC102724197, TXNDC12, MTHFD1, ALDH6A1, MDH1, PRPS2, TIGAR, SESN2, GPX2, GGT5, TXNDC9, HMOX1, GGT6, TXNRD1, MTHFS, SESN1, GLUD1, NUDT1, G6PD, GAPDH, TXNDC8, DHFR, CYBB, ALDH1L1, IDH3A, GSTA3, MTHFR, SHMT2, PGD, ALDOC, GLRX3, FBP2, ALDH3A2, ALDH1A2, GSTA1, MTHFD1L, PARK7, CD44, PRDX6, GCLC, NFE2L2, GSTM3, TKT, NOX3, SOD2, TXNRD3, PRDX3, CAT, TXNL1, GPX5, PRDX1, ALDOB, ALDH7A1, RPE, PRDX2, ATIC, TXNDC2, DUOX1, FOXO4, PFKL, IDH1, ALDH4A1, IDH2, GSTM4, GCLM, TXNDC17, GSTO1, EPX, PCSK9, ME1, ALDH3B2, TXN, PNPLA3, ME2
Column: mmc5.xlsx-Sheet1-Redox_metabolism_genes

Paper: PMC9209725
